Source: Rummagene, which extracts columns of genes from supplementary tables. Genes are given as human symbols even where the study used another organism, and not in the table's order.

Genes (74): ANXA2, ATG16L2, B2M, C3AR1, CASP1, CD14, CD300E, CD36, CFD, DOK2, DUSP6, EEF1A1, EIF1, EPSTI1, FCER1G, GBP1, GIMAP4, GIMAP7, GLUL, GRN, HSPA8, IFI44, IFI44L, IFI6, IFIT1, IFIT3, IFITM1, IFITM3, IRF7, ISG15, LAP3, LY6E, MRPL41, MS4A4A, MX1, NADK, NAGK, NMI, OAS1, PSMA4, RNF181, RPL10, RPL10A, RPL13, RPL21, RPL3, RPL36A, RPL4, RPL5, RPL6, RPL7, RPL9, RPS10, RPS15A, RPS19, RPS2, RPS23, RPS26, RPS27A, RPS3A, RPS4X, RPS4Y1, RPS6, RPS8, S100A11, S100A8, S100A9, SERPING1, SLC25A6, SMCO4, TNFSF10, TP53, USP18, XAF1
Column: Table_2.xlsx-mDC-ENSEMBL

Genes (69): ACTG1, ARF4, ARL4A, ATP1B3, B2M, CALM1, CALM2, CCR7, CD55, CD74, CFL1, CHMP1B, CLN8, CMPK1, CREM, CSRNP1, CYCS, CYTIP, DHRS3, DYNLL1, EIF4A3, EIF5A, EZR, FAM177A1, FTH1, FYB1, HEXIM1, HLA-A, HLA-C, HSP90AB1, HSPA5, HSPA8, IFITM1, IL32, IMPDH2, ISCU, ISG15, JUND, KLF3, KPNA2, LYPD3, NAF1, PLK3, RAB14, RASSF5, RILPL2, RPL37, RPL39, RPS21, RPS28, SAT1, SC5D, SDCBP, SELENOK, SKP1, SLC25A5, SLC2A3, SRGN, SRSF2, SRSF5, TUBA4A, TUBB2A, TXNIP, UAP1, VIM, VPS37B, YPEL5, ZFP36, ZNF331
Column: Table_3.xlsx-CD4_T_cells-SYMBOL
Caption: before seroconversion as pre-diagnostic CeD markers (indicated in yellow in Figures 2A, B and **Supplementary Table 3**)  List of DEG classified as pre-diagnostic CeD markers per cell-type  Click here for additional data file

Genes (63): ARF4, ARL4A, ATP1B3, B2M, CALM1, CALM2, CCR7, CD55, CD74, CFL1, CHMP1B, CLN8, CMPK1, CREM, CSRNP1, CYCS, CYTIP, DHRS3, DYNLL1, EIF4A3, EIF5A, EZR, FAM177A1, FTH1, FYB1, HEXIM1, HSP90AB1, HSPA5, HSPA8, IFITM1, IL32, IMPDH2, ISCU, ISG15, JUND, KLF3, LYPD3, NAF1, PLK3, RAB14, RILPL2, RPL37, RPL39, RPS21, RPS28, SAT1, SC5D, SDCBP, SELENOK, SKP1, SLC25A5, SLC2A3, SRGN, SRSF2, SRSF5, TUBA4A, TUBB2A, UAP1, VIM, VPS37B, YPEL5, ZFP36, ZNF331
Column: Table_3.xlsx-CD4_T_cells-ENSEMBL

Genes (8): EIF5A, HLA-DRA, HSP90AA1, RPS26, RPS29, RPS4Y1, UBB, YPEL5
Column: Table_3.xlsx-B_cells-SYMBOL

Genes (7): EIF5A, HSP90AA1, RPS26, RPS29, RPS4Y1, UBB, YPEL5
Column: Table_3.xlsx-B_cells-ENSEMBL

Genes (124): ACTB, AMD1, ANKRD12, ARID5A, ARPC4, ASCL2, ATP5F1A, ATP5MK, C1orf162, C6orf62, CCND3, CD247, CD55, CDKN1A, CLIC3, CORO1A, COX6B1, CSNK2B, CSRNP1, CST7, CXCR4, CYBA, CYLD, EEF1A1, EIF5, EIF5A, ELMO2, EVL, FCER1G, FOS, FTH1, GADD45B, GMFG, GZMA, GZMM, H2AZ1, HCST, HGSNAT, HLA-DQA1, HNRNPAB, HOPX, IDI1, IFI6, IFITM2, KLRF1, KRTCAP2, LAIR2, LMNA, LY6E, MCL1, MYADM, MYL12A, MYO1F, NAMPT, NDUFA3, NDUFV2, NEDD8, NFE2L2, NFKBIA, NOP58, OAT, P2RY10, PCBP1, PCNA, PDCD4, PDE4B, PLAAT4, PLAC8, PMAIP1, PPP2R2A, PRF1, PTPRCAP, PTTG1, RAC1, RAC2, RALA, RASGEF1B, RELB, RGCC, RPL10A, RPL11, RPL13A, RPL19, RPL21, RPL3, RPL32, RPL35A, RPL36A, RPL4, RPL6, RPL7, RPL8, RPLP0, RPS14, RPS19, RPS4Y1, S100A4, SARAF, SDCBP, SELL, SERF2, SERTAD1, SFPQ, SH3BGRL3, SKIL, SLC25A3, SOCS1, SOD2, SPN, SPON2, STRAP, SUN2, TAGAP, TCF25, TMEM50A, TOB2, TRAF3IP3, TXNIP, UBC, UBE2A, VAMP2, VAMP8, VPS37B, ZFP36L2
Column: Table_3.xlsx-NK_cells-SYMBOL

Genes (119): ACTB, AMD1, ANKRD12, ARID5A, ARPC4, ASCL2, ATP5F1A, ATP5MK, C1orf162, C6orf62, CCND3, CD247, CD55, CDKN1A, CLIC3, CORO1A, COX6B1, CSRNP1, CST7, CXCR4, CYBA, CYLD, EEF1A1, EIF5, EIF5A, ELMO2, EVL, FCER1G, FOS, FTH1, GADD45B, GMFG, GZMA, GZMM, H2AZ1, HCST, HGSNAT, HNRNPAB, HOPX, IDI1, IFI6, IFITM2, KLRF1, KRTCAP2, LAIR2, LMNA, LY6E, MCL1, MYADM, MYL12A, NAMPT, NDUFA3, NDUFV2, NEDD8, NFE2L2, NFKBIA, NOP58, OAT, P2RY10, PCBP1, PCNA, PDCD4, PDE4B, PLAAT4, PLAC8, PMAIP1, PPP2R2A, PRF1, PTPRCAP, PTTG1, RAC1, RAC2, RALA, RASGEF1B, RELB, RGCC, RPL10A, RPL11, RPL13A, RPL19, RPL21, RPL3, RPL32, RPL35A, RPL36A, RPL4, RPL6, RPL7, RPL8, RPLP0, RPS14, RPS19, RPS4Y1, S100A4, SARAF, SDCBP, SELL, SERF2, SERTAD1, SFPQ, SH3BGRL3, SKIL, SLC25A3, SOCS1, SPN, SPON2, STRAP, SUN2, TAGAP, TCF25, TMEM50A, TOB2, TRAF3IP3, UBC, UBE2A, VAMP2, VAMP8, VPS37B, ZFP36L2
Column: Table_3.xlsx-NK_cells-ENSEMBL

Genes (2104): A1BG, AARS1, ABCB9, ABHD14A, ABI1, ABI3, ABRACL, ACAA1, ACADVL, ACAP2, ACO2, ACP5, ACRBP, ACSS1, ACTB, ACTG1, ACTN4, ACTR10, ACTR2, ACTR3, ADA, ADA2, ADAM19, ADAM28, ADAM8, ADAR, ADI1, ADIPOR1, ADISSP, ADRM1, AGA, AGTRAP, AHCY, AHNAK, AHNAK2, AIF1, AIM2, AK2, AKAP13, AKAP19, AKAP9, AKIRIN2, AKR1A1, AKR1B1, ALDH2, ALDOA, ALG14, ALG2, ALG3, ALG5, ALG8, ALKBH7, ALOX5, ALOX5AP, ANAPC11, ANAPC5, ANKRD11, ANKRD28, ANP32A, ANTKMT, ANXA1, ANXA11, ANXA13, ANXA2, ANXA4, ANXA5, ANXA6, AP1S2, AP2M1, AP2S1, AP3D1, AP3S1, APEH, APIP, APLP2, APMAP, APOBEC3A, APOBEC3B, APOBEC3C, APOBEC3G, APP, APPL1, AQP3, AREG, ARF1, ARF3, ARF4, ARF5, ARF6, ARFGAP3, ARHGAP30, ARHGDIA, ARHGDIB, ARID3A, ARL4A, ARL4C, ARL6IP1, ARL6IP4, ARLN, ARMCX3, ARMCX6, ARPC1B, ARPC2, ARPC3, ARPC4, ARPC5, ARPC5L, ARRB2, ARRDC1, ASAH1, ATF3, ATF4, ATF6B, ATG3, ATOX1, ATP13A1, ATP1A1, ATP1B3, ATP2B1, ATP5F1A, ATP5F1B, ATP5F1C, ATP5F1D, ATP5F1E, ATP5IF1, ATP5MC1, ATP5MC2, ATP5MC3, ATP5ME, ATP5MF, ATP5MG, ATP5MGL, ATP5MJ, ATP5MK, ATP5PB, ATP5PD, ATP5PF, ATP5PO, ATP6AP1, ATP6AP2, ATP6V0B, ATP6V0D1, ATP6V0E1, ATP6V1B2, ATP6V1F, ATP6V1G1, ATRAID, AUP1, AURKAIP1, B2M, B4GALT1, B4GALT3, BACC1, BAG1, BAK1, BANF1, BANK1, BASP1, BAX, BBLN, BCAP31, BCKDK, BCL11A, BCL2A1, BET1, BEX3, BEX4, BHLHE40, BID, BIK, BIN2, BIRC3, BLNK, BLOC1S1, BLVRA, BLVRB, BNIP3L, BOLA2B, BRD2, BRI3, BRK1, BSG, BST2, BTG2, BTK, BUD23, BUD31, BZW1, C11orf24, C12orf75, C18orf32, C19orf33, C19orf38, C1GALT1C1, C1QA, C1QBP, C1orf162, C3AR1, C5AR1, C6orf62, C9orf72, CA2, CACUL1, CALHM6, CALM1, CALM2, CALM3, CALR, CALU, CAMK1, CAMTA1, CANX, CAP1, CAPG, CAPN1, CAPN2, CAPNS1, CAPZA1, CAPZA2, CAPZB, CARD16, CARD19, CARHSP1, CASP1, CASP10, CASP4, CAST, CAT, CAV1, CAVIN2, CBX6, CCDC12, CCDC167, CCDC186, CCDC32, CCDC50, CCDC69, CCDC85B, CCDC88A, CCL3, CCL3L1, CCL4, CCL5, CCM2, CCNC, CCND3, CCPG1, CCR7, CCT6A, CCT7, CCT8, CD14, CD164, CD1C, CD2, CD247, CD27, CD2AP, CD2BP2, CD300A, CD300E, CD300LF, CD302, CD320, CD33, CD37, CD38, CD3D, CD3E, CD3G, CD4, CD44, CD47, CD48, CD52, CD53, CD55, CD59, CD6, CD63, CD68, CD69, CD7, CD74, CD79A, CD79B, CD83, CD86, CD99, CDA, CDC16, CDC26, CDC40, CDC42, CDK2AP2, CDK5RAP3, CDKN1A, CDKN1C, CDKN2D, CDV3, CDYL, CEBPB, CEBPD, CELF2, CFD, CFL1, CFLAR, CFP, CHAC2, CHCHD10, CHCHD2, CHD9, CHID1, CHMP1B, CHMP2A, CHMP4A, CHMP4B, CHMP5, CHP1, CHPF, CHST12, CHST2, CIAO2A, CIAO2B, CIMAP1B, CINP, CIRBP, CISD1, CISD2, CITED2, CKAP4, CKB, CKLF, CKS1B, CLEC10A, CLEC12A, CLEC2B, CLEC2D, CLEC4A, CLEC7A, CLIC1, CLIC2, CLIC3, CLMB, CLN6, CLPP, CLPTM1, CLPTM1L, CLTA, CLTB, CLU, CMC1, CMPK1, CMTM5, CMTM6, CMTM7, CNIH4, CNN2, CNOT1, CNOT2, CNOT8, CNP, CNPPD1, CNPY2, CNPY3, COA3, COASY, COG3, COMMD1, COMMD3, COMMD4, COMMD7, COPB2, COPE, COPG1, COPS6, COPS9, COPZ1, CORO1A, CORO1B, CORO1C, CORO7, COTL1, COX14, COX17, COX5A, COX5B, COX6A1, COX6B1, COX6C, COX7A2, COX7A2L, COX7B, COX7B2, COX7C, COX8A, COXFA4, COXFA4L3, CPNE1, CPNE5, CPPED1, CPVL, CREB3, CREB3L2, CRELD2, CREM, CRIP1, CRIPT, CRTAP, CSF1R, CSF2RA, CSF3R, CSK, CSNK1A1, CSNK2B, CST3, CST7, CSTA, CSTB, CTDNEP1, CTNNB1, CTSA, CTSB, CTSC, CTSD, CTSH, CTSL, CTSS, CTSW, CTSZ, CUTA, CUX1, CXCL16, CXCL2, CXCL3, CXCL8, CXCR4, CXXC1, CXXC5, CYB561A3, CYB5R3, CYBA, CYBB, CYBC1, CYC1, CYCS, CYRIA, CYRIB, DAD1, DAPP1, DAXX, DAZAP2, DBI, DBNL, DCPS, DCTN2, DCTN3, DDA1, DDAH2, DDIT4, DDOST, DDRGK1, DDT, DDX18, DDX21, DDX54, DECR1, DEDD2, DEF8, DEK, DENND10, DERL1, DERL2, DERL3, DESI1, DGKZ, DGUOK, DHPS, DHRS7, DLX2, DMAC1, DNAJA1, DNAJB1, DNAJB11, DNAJB6, DNAJC1, DNAJC11, DNAJC15, DNAJC3, DNAJC4, DNM2, DNPH1, DNTTIP1, DOK2, DPAGT1, DPEP2, DPM2, DPM3, DPP3, DPP7, DPYSL2, DRAP1, DSTN, DUSP1, DUSP11, DUSP12, DUSP14, DUSP2, DUSP21, DUSP22, DUSP23, DUSP4, DUSP6, DUT, DYNC2I2, DYNLL1, DYNLRB1, DYNLT1, EAF2, EBNA1BP2, EBPL, ECH1, ECHS1, EDEM1, EDEM2, EDF1, EEF1A1, EEF1B2, EEF2, EFHD2, EGR1, EHD1, EI24, EIF1B, EIF2B3, EIF2S2, EIF3E, EIF3G, EIF3H, EIF3I, EIF3J, EIF3K, EIF3L, EIF4A1, EIF4A3, EIF4E, EIF4E2, EIF4G1, EIF4G2, EIF5A, EIF5B, EIF6, ELAVL1, ELL2, ELOB, ELOC, ELOF1, EMC4, EMC7, EMP3, ENO1, ENSA, ENTPD1, ENY2, EPRS1, EPSTI1, ERCC1, EREG, ERGIC1, ERGIC2, ERGIC3, ERH, ERICH1, ERLEC1, ERP29, ERP44, ESAM, ETF1, ETFA, ETFB, ETV3, ETV6, EVI2B, EVL, EZR, F13A1, FABP5, FAM110A, FAM174C, FAM177A1, FAM241A, FAM32A, FAM3C, FBH1, FBXO7, FBXW7, FCER1A, FCER1G, FCGR2A, FCGR3A, FCGRT, FCN1, FCRL5, FDFT1, FDPS, FDX1, FERMT3, FGFBP2, FGL2, FGR, FH, FIBP, FIS1, FKBP11, FKBP14, FKBP1A, FKBP2, FKBP3, FKBP8, FLNA, FMNL1, FOS, FOSB, FOSL2, FOXP1, FPR1, FTH1, FTL, FTSJ1, FUS, FUT8, FYB1, FYTTD1, G0S2, GABARAP, GABARAPL1, GABARAPL2, GADD45B, GADD45GIP1, GALNT2, GANAB, GAPDH, GAS2L1, GBP2, GCA, GCC2, GCH1, GCSH, GDI2, GEMIN7, GET3, GGCT, GGH, GHITM, GIMAP4, GIMAP7, GLIPR1, GLIPR2, GLRX, GLRX2, GLUL, GMFG, GMPPA, GNA15, GNAI2, GNAI3, GNAS, GNB1, GNB2, GNG11, GNG2, GNG5, GNG7, GNL3, GNLY, GOLGA4, GORASP2, GOSR2, GP9, GPAA1, GPBAR1, GPR183, GPS1, GPSM3, GPX1, GPX4, GRAP2, GRB2, GRINA, GRK2, GRK6, GRN, GRSF1, GSDMD, GSN, GSTK1, GSTO1, GSTP1, GTF2B, GTF3A, GTF3C6, GUK1, GUSB, GYG1, GYPC, GZMA, GZMB, GZMH, GZMM, H1-10, H1-2, H2AC18, H2AC6, H2AJ, H2AZ1, H2AZ2, H2BC11, H2BC12, H2BC21, H3-3A, H3-3B, H4C3, HACD4, HARS1, HAUS1, HAVCR2, HAX1, HCK, HCLS1, HCST, HDDC2, HDDC3, HDLBP, HEBP2, HERC2, HERPUD1, HES4, HEXB, HHEX, HIBCH, HIF1A, HIGD1A, HIGD2A, HIKESHI, HINT1, HINT2, HIVEP1, HLA-A, HLA-B, HLA-C, HLA-DMA, HLA-DMB, HLA-DPA1, HLA-DPB1, HLA-DQA1, HLA-DQB1, HLA-DRA, HLA-DRB1, HLA-E, HLA-F, HM13, HMBS, HMG20B, HMGA1, HMGB1, HMGB2, HMGN1, HMGN2, HMGN3, HMOX1, HNRNPA2B1, HNRNPA3, HNRNPUL1, HOPX, HSBP1, HSD17B10, HSD17B11, HSD17B8, HSH2D, HSP90AA1, HSP90AB1, HSP90B1, HSPA5, HSPA8, HSPD1, HSPE1, HYOU1, ICAM1, ICAM2, ICAM3, ICOSLG, ID2, IDH2, IDH3G, IDI1, IDS, IER2, IER3, IER5, IFI16, IFI27L1, IFI27L2, IFI30, IFI35, IFI44L, IFI6, IFIT2, IFIT3, IFITM1, IFITM2, IFITM3, IFNAR1, IFNAR2, IFNGR1, IFNGR2, IFRD1, IFT25, IGFBP7, IGLL5, IGSF6, IKBIP, IL10RA, IL10RB, IL1B, IL1RN, IL2RG, IL32, IL7R, ILK, INSIG1, IQGAP1, IQGAP2, IRAK3, IRF1, IRF2, IRF2BP2, IRF3, IRF4, IRF7, IRF8, IRF9, ISG15, ISG20, ISOC2, ITGA2B, ITGA4, ITGB1, ITGB2, ITGB7, ITM2A, ITM2B, ITM2C, ITPA, JAK1, JAML, JARID2, JCHAIN, JPT1, JTB, JUN, JUNB, JUND, KARS1, KCNA5, KCNK6, KCTD5, KDELR1, KDELR2, KDM6B, KGD4, KIF5B, KLF10, KLF13, KLF3, KLF4, KLF6, KLRB1, KLRD1, KLRF1, KRTCAP2, KTN1, KYNU, LACTB, LAGE3, LAMTOR1, LAMTOR2, LAMTOR4, LAMTOR5, LAP3, LAPTM4A, LAPTM5, LARP1B, LARP7, LAT, LBH, LCK, LCP1, LCP2, LDHA, LDHB, LDLRAD4, LEPROT, LEPROTL1, LETM1, LGALS1, LGALS12, LGALS13, LGALS14, LGALS2, LGALS3, LGALS9, LGMN, LILRA2, LILRA3, LILRA4, LILRA5, LILRB1, LILRB2, LILRB4, LIMS1, LIPA, LITAF, LMAN1, LMAN2, LMNA, LMO4, LRP10, LRPAP1, LRRC25, LRRC59, LRRFIP1, LRRFIP2, LSM1, LSM10, LSM2, LSM3, LSM6, LSM7, LSP1, LST1, LTA4H, LTB, LY6E, LY86, LY96, LYAR, LYN, LYPLA1, LYSMD2, LYST, LYZ, LZTFL1, M6PR, MACROH2A1, MACROH2A2, MAFB, MAGT1, MAN1A1, MANF, MAP1A, MAP1LC3B, MAP1LC3B2, MAP2K1, MAP2K2, MAP2K3, MAP3K13, MAP3K2, MAP3K7CL, MAP3K8, MAP4K1, MAP7D1, MAPKAPK2, MAPKAPK3, MARCHF1, MARCHF2, MARCKS, MARCKSL1, MATK, MATR3, MAX, MBP, MCL1, MCTS1, MCUR1, MDH1, MDH2, MDK, MDM4, ME2, MEF2C, MEI1, MESD, METRNL, METTL26, METTL5, METTL9, MFF, MGAT1, MGAT2, MGST3, MICOS10, MICOS13, MID1IP1, MIDEAS, MIDN, MIEN1, MIF, MKNK2, MKRN1, MLEC, MLF2, MMADHC, MMD, MMP24OS, MNDA, MOB1A, MPC1, MPC2, MPDU1, MPEG1, MPG, MPP1, MPST, MRPL11, MRPL12, MRPL14, MRPL20, MRPL23, MRPL24, MRPL28, MRPL33, MRPL34, MRPL36, MRPL37, MRPL40, MRPL41, MRPL51, MRPL52, MRPL53, MRPL54, MRPL55, MRPS14, MRPS15, MRPS16, MRPS2, MRPS21, MRPS33, MRPS34, MRPS5, MRPS7, MS4A1, MS4A4A, MS4A6A, MS4A7, MSN, MT-ATP6, MT-CO1, MT-CO2, MT-CO3, MT-CYB, MT-ND1, MT-ND2, MT-ND3, MT-ND4, MT-ND4L, MT-ND5, MT-ND6, MT2A, MTCH1, MTCH2, MTDH, MTHFD2, MTIF3, MTMR11, MTPN, MTSS1, MVP, MX1, MX2, MXD1, MYADM, MYBL2, MYCBP, MYD88, MYDGF, MYH9, MYL12A, MYL12B, MYL6, MYL6B, MYL9, MYLIP, MYO1F, MYO1G, MYO9B, MZB1, MZT2A, MZT2B, N4BP2L1, NAA10, NAA38, NAAA, NABP1, NADK, NAGA, NAGK, NAMPT, NAP1L1, NAPA, NAPRT, NCAPG2, NCF1, NCF2, NCLN, NCOA4, NDEL1, NDFIP1, NDNF, NDUFA1, NDUFA10, NDUFA11, NDUFA12, NDUFA13, NDUFA2, NDUFA3, NDUFA6, NDUFA8, NDUFA9, NDUFAB1, NDUFAF3, NDUFAF8, NDUFB1, NDUFB10, NDUFB11, NDUFB2, NDUFB3, NDUFB4, NDUFB5, NDUFB6, NDUFB7, NDUFB9, NDUFC1, NDUFC2, NDUFS2, NDUFS3, NDUFS4, NDUFS5, NDUFS6, NDUFS7, NDUFS8, NDUFV1, NDUFV2, NEDD8, NENF, NFE2L2, NFKB1, NFKBIA, NFKBID, NFKBIZ, NHERF1, NHP2, NIBAN3, NICOL1, NINJ1, NKG7, NME1, NME1-NME2, NMI, NOL7, NOP10, NOP53, NOP56, NOP9, NOSIP, NPC2, NPIPA2, NPIPB15, NPIPB6, NPM1, NPM3, NR3C1, NR4A1, NR4A2, NR4A3, NRBP1, NRDC, NRGN, NT5C, NT5C3A, NT5DC2, NTAN1, NTHL1, NUCB1, NUCB2, NUCLEOLIN, NUDT1, NUDT16, NUDT21, NUDT22, NUDT5, NUP214, NUS1, NUTF2, OAS1, OASL, OAZ1, OAZ2, OCIAD2, ODC1, OFD1, OGFR, OGFRL1, ORAI2, ORMDL1, ORMDL2, OS9, OSBPL8, OST4, OSTC, OSTF1, OTUB1, OXA1L, P2RX5, P4HB, PABPC1, PABPC4, PAIP1, PAIP2, PAK1, PAPSS1, PARK7, PARP1, PARVB, PARVG, PAXX, PCBD1, PCBP1, PCLAF, PCMT1, PDAP1, PDCD2, PDCD4, PDCD5, PDE4B, PDHB, PDIA3, PDIA4, PDIA5, PDIA6, PDLIM1, PDXK, PEA15, PEBP1, PERP, PET100, PF4, PFDN5, PFDN6, PFKL, PFN1, PGAM1, PGK1, PGLS, PGRMC1, PGRMC2, PHACTR1, PHB1, PHB2, PHGDH, PHLDA1, PHLDA2, PHPT1, PICALM, PIGT, PIK3AP1, PIK3IP1, PILRA, PIM2, PIM3, PIN4, PKHD1L1, PKM, PLAAT2, PLAAT3, PLAAT4, PLAC8, PLAUR, PLBD1, PLCG2, PLD3, PLD4, PLEK, PLEK2, PLEKHJ1, PLEKHO1, PLIN2, PLP2, PLPP5, PLSCR1, PMAIP1, PML, PMVK, PNKD, PNKP, PNOC, POLB, POLD4, POLE4, POLR2A, POLR2E, POLR2L, POMP, POP5, POU2AF1, POU2F2, PPA1, PPA2, PPBP, PPDPF, PPIA, PPIB, PPIF, PPIG, PPM1K, PPOX, PPP1CA, PPP1CB, PPP1R10, PPP1R14A, PPP1R14B, PPP1R15A, PPP1R18, PPP2R5C, PPP3CC, PPP4C, PPP4R2, PPT1, PQBP1, PRAM1, PRDM1, PRDX1, PRDX2, PRDX3, PRDX4, PRDX5, PRDX6, PREB, PRELID1, PRF1, PRKCB, PRKCSH, PRMT1, PRMT9, PROC, PRR13, PSAP, PSEN1, PSENEN, PSMA1, PSMA3, PSMA4, PSMA5, PSMA7, PSMB1, PSMB10, PSMB2, PSMB3, PSMB4, PSMB6, PSMB7, PSMB8, PSMB9, PSMC1, PSMC3, PSMC5, PSMD12, PSMD3, PSMD4, PSMD6, PSMD7, PSMD8, PSMD9, PSME1, PSME2, PSMG2, PSTPIP2, PTCRA, PTGER2, PTGER4, PTGES2, PTGES3, PTMA, PTP4A2, PTPMT1, PTPN18, PTPN6, PTPN7, PTPRC, PTPRCAP, PTPRE, PTPRS, PTRHD1, PTS, PTTG1, PYCARD, PYURF, QTRT1, R3HDM4, RAB10, RAB11A, RAB11B, RAB11FIP1, RAB1A, RAB24, RAB31, RAB32, RAB5C, RAB5IF, RAB7A, RAB8A, RABAC1, RABGAP1L, RAC1, RAC2, RAD9A, RALA, RALB, RALY, RAMAC, RAN, RANBP1, RAP1A, RAP1B, RAP2B, RASGEF1B, RASGRP3, RASSF2, RASSF5, RBBP4, RBBP6, RBCK1, RBIS, RBM17, RBM25, RBM3, RBM39, RBM8A, RBPJ, RBX1, REEP5, REL, RELT, RER1, REST, REXO2, RFC1, RGCC, RGS10, RGS18, RGS19, RGS2, RGS21, RGS22, RHEB, RHOA, RHOB, RHOC, RHOF, RHOG, RHOH, RIC3, RILPL2, RIN3, RIPK2, RMDN1, RNASE6, RNASEH2C, RNASET2, RNF11, RNF111, RNF115, RNF126, RNF13, RNF130, RNF144B, RNF145, RNF149, RNF181, RNF213, RNF7, RNGTT, RNH1, RNPEP, RO60, ROCK1, ROMO1, RPA3, RPL10, RPL10A, RPL11, RPL13, RPL13A, RPL14, RPL17, RPL18, RPL19, RPL21, RPL22, RPL22L1, RPL23A, RPL24, RPL26L1, RPL27, RPL29, RPL3, RPL30, RPL31, RPL32, RPL34, RPL35A, RPL36, RPL36A, RPL36AL, RPL37, RPL38, RPL4, RPL5, RPL6, RPL7, RPL7A, RPL9, RPLP0, RPLP2, RPN1, RPN2, RPS10, RPS11, RPS12, RPS13, RPS14, RPS15A, RPS16, RPS18, RPS19BP1, RPS2, RPS20, RPS21, RPS23, RPS25, RPS26, RPS27, RPS27A, RPS27L, RPS28, RPS29, RPS3, RPS3A, RPS4X, RPS4Y1, RPS5, RPS6, RPS6KB2, RPS8, RPSA, RRBP1, RSL1D1, RSRP1, RSU1, RTCA, RTF1, RTF2, RTN3, RTN4, RTRAF, RUFY1, RUNX1, RUVBL2, RXRA, S100A10, S100A11, S100A12, S100A4, S100A6, S100A8, S100A9, S1PR4, SAMD9L, SAMHD1, SAMSN1, SAR1B, SARAF, SAT1, SAT2, SBDS, SCAF11, SCAMP2, SCAND1, SCARB2, SCIMP, SCNM1, SCO2, SCP2, SCPEP1, SCT, SDF2L1, SDF4, SDHA, SDHC, SDHD, SEC11A, SEC11C, SEC13, SEC14L1, SEC23B, SEC61A1, SEC61B, SEC61G, SEC62, SEC63, SECISBP2, SEL1L3, SELENOF, SELENOH, SELENOS, SELENOT, SELL, SELPLG, SEMA4A, SEPTIN5, SEPTIN7, SERF2, SERP1, SERPINA1, SERPINA11, SERPINB1, SERPINB11, SERPINB12, SERPINB6, SERPINF1, SERTAD1, SF3B2, SF3B5, SFT2D1, SGK1, SH2B2, SH2B3, SH3BGRL, SH3BGRL3, SH3BP1, SH3BP2, SH3GLB1, SH3KBP1, SHANK3, SHARPIN, SHISA5, SHKBP1, SHMT2, SHOC2, SIAH2, SIGLEC10, SIL1, SIVA1, SKA2, SKAP2, SKIL, SLAMF1, SLAMF7, SLC11A1, SLC15A4, SLC16A3, SLC17A9, SLC1A4, SLC1A5, SLC25A3, SLC25A39, SLC25A4, SLC25A5, SLC25A51, SLC25A52, SLC25A6, SLC2A3, SLC2A6, SLC30A5, SLC31A2, SLC35B1, SLC35H1, SLC38A10, SLC38A2, SLC38A5, SLC39A3, SLC39A7, SLC43A2, SLC44A1, SLC50A1, SLC52A2, SLC66A3, SLC7A5, SLC7A7, SLIRP, SLX9, SMARCB1, SMC4, SMCHD1, SMCO4, SMDT1, SMOX, SMPD3, SMS, SNAP23, SNAP29, SNCA, SND1, SNF8, SNRNP25, SNRPB, SNRPD1, SNRPD2, SNRPD3, SNRPE, SNRPF, SNRPG, SNU13, SNX10, SNX17, SNX2, SNX21, SNX3, SNX31, SNX32, SNX33, SNX5, SOD1, SOD2, SOX4, SP100, SP110, SP140, SPACA3, SPARC, SPATS2, SPCS1, SPCS2, SPCS3, SPG21, SPI1, SPIB, SPINT2, SPN, SPOCK2, SPON2, SPTSSA, SQSTM1, SRA1, SREK1, SREK1IP1, SRGN, SRI, SRM, SRP14, SRP19, SRP54, SRP72, SRPRA, SRPRB, SRRM2, SRSF11, SRSF2, SRSF3, SRSF7, SRSF9, SSBP4, SSH2, SSNA1, SSPN, SSR1, SSR2, SSR3, SSR4, SSRP1, SSU72, ST13, ST6GALNAC4, STAT1, STK17A, STMN1, STMP1, STOML2, STT3A, STT3B, STUB1, STX10, STX11, STXBP2, SUB1, SUDS3, SUMO1, SUMO2, SUMO3, SUPT4H1, SURF1, SURF4, SVIP, SYK, SYNCRIP, SYNGR2, SYVN1, TACC1, TADA3, TAF1D, TAGAP, TAGLN2, TALDO1, TAOK3, TAP1, TAPBP, TASL, TAX1BP1, TAX1BP3, TBCA, TBCB, TBXAS1, TCEA1, TCF25, TCF3, TCF4, TCF7, TCF7L2, TCIRG1, TDG, TECR, TENT5A, TENT5C, TES, TESC, TEX264, TFDP1, TFRC, TGFB1, TGFBI, TGFBR2, TGOLN2, THBD, THBS1, THEMIS2, THOC2, THYN1, TIFA, TIMM10, TIMM13, TIMM17A, TIMM17B, TIMM8B, TIMP1, TIPARP, TK1, TKT, TKTL1, TLE3, TLE4, TLE5, TLN1, TM9SF2, TMA16, TMA7, TMBIM6, TMC6, TMCO1, TMED10, TMED2, TMED3, TMED4, TMED5, TMED9, TMEM101, TMEM109, TMEM123, TMEM140, TMEM147, TMEM14C, TMEM156, TMEM160, TMEM165, TMEM167A, TMEM176A, TMEM176B, TMEM179B, TMEM205, TMEM208, TMEM214, TMEM219, TMEM230, TMEM256, TMEM258, TMEM40, TMEM50A, TMEM59, TMEM9B, TMSB10, TMSB4X, TMT1A, TMX2, TNF, TNFAIP2, TNFAIP3, TNFAIP8, TNFRSF13B, TNFRSF17, TNFRSF1A, TNFRSF1B, TNFSF10, TNFSF13B, TNPO1, TOB1, TOMM5, TOMM7, TOP1, TOR3A, TP53INP1, TPD52, TPI1, TPM1, TPM2, TPM3, TPM4, TPP1, TPPP3, TPST2, TPT1, TRA2B, TRABD, TRADD, TRAF3IP3, TRAF4, TRAM1, TRAPPC1, TRAPPC11, TRAPPC12, TRAPPC13, TRAPPC14, TRAPPC2L, TREM1, TREML1, TREX1, TRIB1, TRIM22, TRIM27, TRMT112, TRMT6, TRPM2, TRPT1, TRUB2, TSC22D1, TSC22D3, TSC22D4, TSEN54, TSLIG1, TSPAN13, TSPO, TSPO2, TSPYL2, TSR3, TTC1, TTC19, TUBA1A, TUBA1B, TUBA4A, TUBB, TUBB1, TUBB4B, TUFM, TXN, TXN2, TXNDC11, TXNDC15, TXNDC17, TXNDC5, TXNIP, TXNL1, TXNL4A, TYMP, TYMS, TYROBP, U2AF1, UBA1, UBA5, UBAC2, UBB, UBC, UBE2D1, UBE2D2, UBE2G1, UBE2I, UBE2J1, UBE2K, UBE2L3, UBE2L6, UBE2R2, UBL5, UBL7, UBXN4, UCKL1, UCP2, UFC1, UFD1, UFM1, UGCG, UNC119, UNC93B1, UPF2, UPF3A, UPP1, UQCC2, UQCC3, UQCR10, UQCRB, UQCRC1, UQCRC2, UQCRH, UQCRQ, USF2, USO1, USP15, USP48, UTRN, VAMP3, VAMP5, VAMP8, VAPA, VASP, VAV1, VBP1, VCAN, VCL, VCP, VDAC1, VDAC2, VDAC3, VIM, VKORC1, VMA21, VMP1, VOPP1, VPS29, VPS35, VSIR, VTI1B, WARS1, WAS, WASF2, WASHC3, WBP2, WDR1, WDR11, WDR12, WDR18, WDR45, WDR74, WDR83OS, WIPF1, WIPI1, WIPI2, WSB1, WTAP, XBP1, YBX1, YBX3, YIF1A, YIF1B, YIPF3, YKT6, YME1L1, YPEL3, YPEL5, YTHDF2, YWHAB, YWHAE, YWHAH, YWHAQ, YWHAZ, ZBP1, ZBTB38, ZBTB43, ZC3H15, ZDHHC12, ZDHHC24, ZEB2, ZFAND5, ZFAND6, ZFP36, ZFP36L1, ZFP36L2, ZMYM2, ZNF106, ZNF207, ZNF331, ZNF385A, ZNF593, ZNF703, ZNF706, ZNF791, ZNG1A, ZNHIT1, ZRANB2, ZYX
Column: Table_7.xlsx-Sheet1-gene
Caption: List of scRNAseq gene markers used in the cell-type identification  Click here for additional data file

Paper: PMC8964997 (part 2 of 2)
